Paper: PMC10590329
Gene lists read by software from the paper's tables and supplementary files (Rummagene). Names were converted to human gene symbols, whatever the organism studied; row order is not kept.

Column: 40291_2023_Article_676.nxml--Causative_genes
Caption: the underlying pathophysiology and in turn corrects or improves at least some phenotypic features [**1**]  Current and emerging applications of precision medicine strategies (i.e. treatments tailored to reversing the functional alteration caused by the underlying genetic variant) in genetic epilepsies (adapted from Guerrini et al. [10])ALDH4A1ALDH7A1Lysine-restricted dietPyridoxineATP7ABTDCADCHRNA2, CHRNA4, CHRNB2CLN6FOLR1GABRA1GABRB3GABRG2GAMTGRIN1GRIN2A, GRIN2BMemantine (GoF variants)GRIN2DKCNA2KCNQ2Sodium channel blockersXEN1101MOCS1mTOR pathway, genesDEPDC5 NPRL2 NPRL3MTORTSC1 TSC2PNPOPOLGSCN1AAvoid sodium channel blockers (LoF variants)SCN2ASCN8ASLC2A1Red blood cell exchange transfusionTPP1Other genes encoding for mitochondrial proteins (BRAT1, DNM1L, FARS2, GOT2, MFF, PMPCB, POLG, RMND1, TIMM50)
Genes (23): GRIN2D GABRG2 MOCS1 KCNA2 BTD ALDH7A1 SCN2A GAMT GRIN1 GABRB3 CAD SCN1A SCN8A POLG CLN6 SLC2A1 KCNQ2 ALDH4A1 FOLR1 ATP7A PNPO GABRA1 TPP1
